Paper: PMC13293819
Source: Rummagene, which extracts columns of genes from supplementary tables. Genes are given as human symbols even where the study used another organism, and not in the table's order.

Column: Table2.xlsx-table3-table3_The_list_of_genes_in_the_turquoise_module; Table2.xlsx-table3-table3_The_list_of_genes_in_the_turquoise_module
Genes (654): WDFY4 TRPM2 SIGLEC1 FCGR1A LAIR1 ASB9 GPR183 CD300E TSPAN15 HSD17B11 MMP2 IL21R STK17B FAM151B CLDN1 TBXAS1 DENND2A KCNK2 BASP1 KCNQ3 ZNF578 SLC6A7 MRC1 PI15 POU2F2 GLIPR2 CD28 SECTM1 THY1 SLC1A3 HPSE HK3 OPN3 SHROOM2 REEP1 EMX2 HECW2 CCDC27 TNFRSF11A IL18 COTL1 LRRC25 CYTIP ITGB2 CTSS LPCAT2 DOCK4 FRRS1 WAS CXCL8 IL4I1 IFIT1 CCBE1 SLC2A12 MYPN FPR1 PTPRC FPR3 CDH2 ADAM33 GPNMB SHISAL1 TMEM132B HOPX ARHGAP30 LY6K LILRA6 LPAR5 CCN5 ADAMTS12 PTGFR MS4A14 KCNK3 LIPA ADGRE2 PIEZO2 PTAFR TMSB4X HBEGF THBS2 ABCG1 P2RY8 PDE1A GNA15 GPR68 CD248 MS4A4E YPEL4 C1QTNF1 PLAC8 HAS1 CRISPLD2 LFNG COL5A3 TFEC BMP4 EPHB2 DPP4 ADAMTSL1 NUDT10 HLA-DRA IL4R SCG2 CD6 SASH3 MX2 ELANE CLIC2 HTR2B TMEM119 BMP7 ARHGAP28 CCL4L2 INHBB AFF2 IL10RA IGFBP5 GJA1 MSC RNASE1 CYP2S1 MMP11 ADAMTS15 PSD2 FBLIM1 HLA-DRB5 ERVW-1 CCL3L1 GALNT6 BHLHE22 TLL1 SLC24A4 ALOX5AP EMB TLR7 MAN1C1 CABP4 AIF1 MMP14 ADORA3 LGI2 HPGDS CERKL ISG15 SIRPB2 NR4A3 TNF CD163L1 C3AR1 FGD2 C3orf49 MME CLUL1 PLCL2 ELOVL3 MS4A6A CARD11 TMSB10 SEMA5A DEFB1 ADCY1 CDH11 CRYBG1 PKIA IL15 CD300LB IFIH1 ST8SIA4 FAM13C ITGAX KLRG1 NRXN2 SAMD9 DRP2 SLFN11 ERICH3 COL14A1 MYL9 BLNK C1QA TNFRSF21 GATA6 MTUS2 LGALS2 ACP5 SPHK1 CCL4 FHOD3 TNFRSF1B HAVCR2 LCP1 C1QC FGR MMP19 LAT2 COL1A1 C1QTNF7 RUFY4 ITGAM KCNQ1 HHIP LAMB1 NCKAP1L FCGBP HLA-DPB1 HLA-DOA PLCXD2 MARCKS SYNC IFIT2 KBTBD8 TNN FAM78A CCR1 SDSL ABCC3 ZMYND15 FABP3 IGF1 PPM1N ZNF671 PHLDB2 CD84 PLA2G7 CPVL TMC8 PEAK1 GPR153 KYNU HMOX1 OCLN ADAP1 EPSTI1 FMNL1 HLA-DQB1 GPC3 COL21A1 CASP1 RAB31 FKBP1C CCR5 NEDD4L GPR132 CSF2RB CNTN1 COL12A1 TYROBP CYTH4 QPCT PLEK2 LRRC17 MMP1 CABP7 CSRP2 PPARGC1B SPI1 FAS LRRC32 ADAP2 PDCD1LG2 MORN3 S100A9 DOK3 LY86 NTM RASGRP4 IRF5 RSAD2 PARVG DENND1C ARL15 CXADR SLIT1 RBM47 CYBB DCLK1 CSN1S1 ITGB8 IGFL2 DPT BHMT2 RGS1 CD200R1 AHR CADM3 LRRC3 EPB41L3 PTGDS SLFN5 LILRB2 HIC1 GCNT7 CD4 CPXM1 RHBDL2 C2 LILRA2 HLA-DQA1 HLA-DMB HRH2 SPDYE6 CMKLR2 TCHH CSF1R PLEKHS1 DTX1 FYN JAML ERAP2 NFAM1 PLEKHA6 BCL11A VSIG4 CLEC5A LILRB1 GALNT14 LYVE1 MMP17 GDF15 NLRP2 SDS LAMA4 SAMSN1 SLCO2B1 MAFB PTN GPBAR1 PLEK PTPRO RHOXF1 LRRC15 MARCKSL1 FAM124A OAS1 VGLL3 HTRA4 SLC16A6 DOCK10 NDST1 LST1 STC1 AQP1 CACNA2D3 CDCP1 APBB1IP SORCS2 PLXNA4 PCDH19 PRKAG3 PKP2 FAM135B SULT2B1 CTSH SLC43A2 MYO1F C1QB SYT6 PIK3R5 LYZ SERPINH1 KLHL6 DDX60 ITGBL1 CLEC7A STEAP1 CD24 LRRC2 PDLIM1 BIN2 C3 MYO1B LILRB3 TSHZ2 MMP9 DAPP1 KIAA1217 PARP15 LILRA5 CACNA1G WNT5A ATF3 ARL11 IQGAP2 TNFAIP2 ETV7 KCNJ2 SH3PXD2B SLA TNFSF15 LMTK1 MATK CD163 NEK10 SYTL2 ALOX5 CYP7B1 ARNT2 CLEC12A MRO CELF2 ITGA4 SYK SNX20 CTSK S100A8 ADAM19 MCHR1 CADM1 LGALS9 SLC4A8 C16orf54 FCGR2A CCDC169 FBP1 PLTP RASL10B CACNA1C FCGR3A HERC6 DAPK1 FMNL3 PLAU CD53 TMEM51 NLRP3 HS3ST2 SYT7 CRTAM TNFRSF9 ARHGAP18 MMP13 CD33 BTK PCP4L1 PIK3AP1 INSYN2A NAV3 FGF10 CCL13 CBX2 FCGR2B COL22A1 TWIST1 CLEC2B FAM131B MICB COL4A2 ADAM8 STEAP4 MEX3B ADGRB2 TRHDE CNN1 SHANK1 TIMD4 TRIM22 ADAMTS16 CD74 DPEP2 TREM2 LGALS3BP PDE3A MFSD2A CARMIL2 MPEG1 EDA2R MS4A4A PRSS36 TIPE2 CYRIA GAL3ST4 MAP4K4 NELL1 HLA-DRB1 H2AC25 NETO2 IGSF21 BMP2K NRROS LTK OLFML2B FCER1G CDCA7 RAC2 OASL SIX3 LCNL1 STAB2 PRRG3 CSF2RA RSPO4 RGPD2 GABRB2 FLRT2 STAB1 VCAM1 SV2B TTYH3 HLA-DQA2 SACK1H RENBP GATM PTPN7 ZNF154 RGS4 SDK1 GUCY1A2 DOCK2 ADRA1B LRRN3 ARHGAP9 HRNR ADCY7 TBX3 HTR2A MSR1 HOXB6 KCNJ5 EVI2B SCARA5 SLIT3 UCHL1 PLEKHO1 NCF2 TPBGL MACIR CLEC4A MS4A7 PRG4 MITF CORO1A CCL2 HSH2D PRKCB LAPTM5 DOP1B GPR176 PPL RFTN1 NEDD9 LCP2 TRPV2 GJC1 GPR34 TM6SF1 HEG1 GAP43 PRPH2 TBX5 NALCN LILRB4 CXCR4 ADAMTS5 CRYM C11orf87 GREB1 MARCO RNASE6 GBP1 COL4A1 PLXNC1 DAGLA FGL2 ST14 FABP5 FERMT3 SHC3 TMIGD3 FGD3 SNCAIP NCALD FHAD1 PLXDC1 IFIT3 ARL4C S1PR3 COL1A2 HCK DTNA CSTA CLIC5 CA12 SHANK2 COL8A1 ADA2 CLEC3B FILIP1L TUBB1 PTPRJ NOD2 ABLIM2 NID2 STXBP2 IL34 LRRC4 LILRB5 HPGD NCF4 SIGLEC9 VENTX IL10 CD37 XKR6 NCF1 HLA-DPA1 PDE10A SERPINF1 MYEF2 MDK LY96 KHDRBS3 IKZF1 FOLR2 RAET1E MYO1G SLC8A1 OLFML3 CX3CR1 FRMD6 ADAMTS7 NPHS1 APOBR WFDC3 CHI3L2 AK5 PLCB2 ZEB2 PCSK6 SPON2 THEMIS2 TMEM132A PODN SFRP2 CD86 RASSF2 IRF8 CR1 ARL4A LILRA1 SELPLG DOK2 ARHGAP45 IGFBP3 MX1 AKR1B15 VAV1 IGSF6 OLR1 RYR2 FLNC CSF3R HCLS1 SAMHD1 GCNT4

Column: Table3.xlsx-table4-Table_4_The_list_of_778_DEGs; Table3.xlsx-table4-Table_4_The_list_of_778_DEGs
Genes (773): GIMAP8 PIK3R5 ACP5 ADAM33 GZMA PCSK1N NAV3 LEF1 HECW2 ADGRL4 CNTN1 CCN5 NOSTRIN GP6 ACAN THY1 GALNT13 ACSM1 CD33 LRRIQ1 PIK3AP1 HPSE2 IL32 SLFN12 HK3 USP43 TLR7 WFDC10B CST1 SLCO2B1 AMY2A ADAMTS12 ROBO4 MSR1 BASP1 PEBP4 GCNT2 SEMA5A SCD5 HLA-DRB5 LMO1 HLA-DRA LAIR1 HPGDS FGFBP2 SHISAL1 TAMALIN SHANK3 TRPC6 C16orf54 RHCE IFI44 NLRP3 CCM2L SFTPD RNASE4 GPNMB FAM86B1 GALR3 CASP1 SPEF1 FGF7 MCTP1 TIPE1 P2RY1 ACTA2 ANGPT1 PCDH18 SEL1L3 CD93 HGF SYK PPARGC1B EFNB2 CIMIP2A MEST PCDH7 SAMSN1 CBLN4 GIMAP4 FMO3 CYBB MS4A4A CD28 HLX MYL10 LILRB1 ODAD1 TRPM2 OLFM2 ITIH6 VAV1 PRELP CYP4F22 MMP19 NR2F1 PPP1R16B HLA-DQB1 NEURL1B GUCY1B1 INHBB PAX9 ZDHHC11 CPXM1 LPAR5 STK17B AKR1C8 CTXND1 WDFY4 GIMAP6 NYAP1 CNTFR TP53I11 HSH2D APOBR CIITA PTPN7 PDCD1LG2 ERICH6 OXT R3HDML TMSB4X EBF3 CCDC78 C1QTNF1 CADM1 SPI1 TLL1 CYTIP OR2A12 CA9 WNT5A KYNU OCM FXYD3 FLT4 TIPE2 CLEC18C TRAF3IP3 LIN7A CLEC5A SLC14A2 FILIP1L HS3ST3A1 GBP5 PLN CD209 WNT7B IL7R ALDH1A1 SYN1 MYO1B PLEKHN1 MS4A6A GASK1B FBP1 RNF128 FABP4 KCNJ2 ARHGAP28 CD8A LRRC2 CYYR1 ETV4 RASGRP3 SECTM1 CHRDL1 SEZ6L2 GRIN2C SLC38A3 ADAM28 CD6 NETO2 ARHGEF15 ADAP2 CCL4 CCDC163 ACVRL1 BCL6B KLK4 HLA-DMB LCN2 MYO1G DMP1 FLNC GALNT8 NSUN7 SATB2 CALCRL STC1 FBLIM1 PLK2 MZB1 TNFSF15 TLR4 GPR132 ITGB2 ADCY7 LCP1 SLC6A12 GPR183 CEBPA NELL1 AMY1B COL4A1 PLXDC1 KDR NXPE4 LGALS2 JPH3 CLEC18B KCNJ10 MAGED4 PRSS54 C9orf50 CYTH4 CARD11 FBXO2 CELF2 MMD DOCK4 CREB3L1 MATK ST14 PRKCB LGI2 TSHZ2 TMCC3 FIBCD1 FOXA2 ADM SHISA9 SIRPB2 ARHGAP15 LAPTM5 TAS1R3 SERPINF1 KLK1 PEAR1 DSC3 CFHR1 PTPRB SCUBE1 CCR1 GPRIN3 TENM4 OASL PKP2 SERPINA6 FZD9 NOTCH3 ECRG4 LYZ APBA2 RASGRP4 XKR5 LILRB2 SELENOP TRARG1 CLEC7A COCH ARL4C SOX8 FAM178B IGSF6 CSF2RA CA12 PTPRZ1 DNAAF1 TM6SF1 COL9A3 CD8B2 AMH PTGER4 PWWP3B MT1G LY86 OLR1 PTGER1 NCF2 P2RY8 GUCY1A2 EMILIN3 MYL7 ADCY1 PEX5L TFEC PLEKHB1 RIPK4 CCDC88C KCNK5 NCKAP5 KCNQ1 COL4A2 GJC1 HLA-G VANGL2 DIPK2B TDRD12 TGFBR3L STC2 FGD2 HLA-DQA1 MECOM ENHO COL8A1 SHANK1 FAM163B SPTSSB SNX20 CYP17A1 GUCY1A1 GIMAP7 FPR3 LILRA6 SELPLG RASGRP2 APOL4 MEIOSIN LRRC25 DOK7 UPK1B KRT8 CDH5 MT-ND4L TREM2 CD34 GABRB2 IGSF21 GJA1 FOLR2 GDF6 HPSE EBF2 HLA-DOA MYCT1 CDH10 CCDC183 HPCA EMX2 AHR CFAP90 BIN2 GIMAP1 CD300E DHDH TCIM CHL1 SLA JAML SIGLEC9 LAG3 NUPR2 OLFML3 GAL3ST1 TNFRSF11A FAT3 DNER IKZF1 COL1A2 ARSL CD84 MYEF2 C1QC GLB1L3 CD36 COL1A1 TMC8 SEMA6B RSAD2 COL2A1 LCP2 BLNK HOPX MTSS1 APOE PERM1 NTRK3 DAPP1 INHA LY6D TBX3 LPAR6 SCNN1A DNAI1 MS4A7 DCLK1 FAM20A MX2 FCGR2B SLAMF7 EDNRA LARGE2 ADH1B S1PR3 LAMC3 QPRT MYRIP MME FCGR2A PTPRC BMP8B ITGA8 KCNK2 PRKX C1QA CLEC2B MS4A14 DOCK10 ASIP NGFR MPEG1 DOCK2 ACE GABRE FOXI2 CASP10 RASSF2 NHSL2 PODN EVI2B SPN CCBE1 TPRG1 ESM1 MSC CCL3L1 CHAD ADAMTS16 FPR1 ST8SIA4 PPARG RGS1 CCL4L2 NCKAP1L ITGB3 LRRC73 FRMD3 JCHAIN CLEC12A TWIST1 GPR160 SFRP1 CD248 CLIC5 HCK EPCAM TMEM132C WFDC2 CLEC10A VSIG4 SLIT2 CD200 APBB1IP ITGAM RGS18 MIA SPARCL1 COL22A1 PLCL2 PCDH17 CCR5 PLEKHG1 LRRC32 AVPR1A GMFG GIMAP2 PARVG PDE9A CNN1 STUM CRHR1 CSF2RB B3GNT7 PHLDB2 SOD3 HES4 KCNB1 EYA2 BMP7 CARD10 ENTPD3 EPSTI1 CSRP2 CD200R1 CCL2 ADAM21 MMP11 CHN1 CKMT1B ELMOD1 LYVE1 DMD PEAK1 CMKLR2 LPCAT2 FAM13C GPC4 OAS2 IRX3 CNNM1 OAS1 ITGA2B SACK1H MCAM NHSL1 TMEM150C BHLHE22 AGT BTK TMEM119 RORC GPR34 ADGRF5 ABCC8 TBX2 FGF10 MNDA TRIM22 ITGA4 ANGPTL4 H2AC25 CILP IQGAP2 GNA15 CXCL9 TNN EMB TNFRSF9 IL10RA CHADL CTSS ANO5 FBXW10 MCF2L COL9A2 DENND1C DAPK1 ADIPOQ ARHGAP18 CSF3R FGL2 PRRG3 RNASE6 HS3ST3B1 ADAMTS9 AQP1 HCLS1 NRXN3 PLEK GPX3 MMP16 KCNMB1 EMCN SMOC2 STEAP1B CXCL14 KCTD12 INSL5 IRX5 RELN GJA5 RAMP1 FCGR1A AOAH HOXB6 SSTR5 ZEB2 CRHBP ACTC1 CD37 LRRC4 CDH11 PPFIA2 TMEM151A C1QTNF8 MEX3B UROC1 MATN3 PLCB2 C2CD4D CD2 CCDC69 CFD CTF1 KRT16 NID1 MMP13 AIF1 DUSP5 C1QB REEP1 CALHM5 RAB31 GALNT9 IGSF10 APLNR NRXN2 CEL NCAM2 TSPAN18 PHEX ADGRA2 TMEM132A SPOCK2 SYT8 LDB2 CDHR2 RHBDL2 MMP1 HEPH MRC1 LAMB1 C6orf52 IFIT2 TF PLAU KIAA1217 F2R LST1 LPL COL11A2 C4B RAET1G ACKR5 RBM47 OLFML2B TRIM29 MYOT FCER1G MFNG CCL5 MARCKS S100A1 CLVS2 CSF1R ERICH2 PDGFB FMO2 RGS5 RFTN1 COL14A1 FLRT2 RNASE1 SERPINA5 CRLF1 IL13RA2 NKG7 OLFML2A ZNF671 TSPAN15 LAMA4 PECAM1 RUNX2 PCDHB3 TMEM51 TNFRSF19 PDE3A ANGPTL7 IRF8 GFRA1 BPI GALNT14 CD74 CLEC18A ALOX5 KHDRBS3 DSP VNN1 FCGR3A DOC2A SLIT3 IFI44L ANKRD29 IRX6 FGF18 CNMD SACK1G S100A8 CTRB2 FFAR4 BST2 FOXA3 PLIN4 MYOC MGST1 CD86 LILRB5 MYLK ISM2 TBXAS1 RASAL3 FGF22 HRH2 IGF1 SFRP4 EFNA3 TMEM59L MT1H HLA-DRB1 LAMB3 NES DOK2 KLHL34 SYT6 CORO1A MLXIPL HHIPL2 AK5 TYROBP DENND2A CXCR4 MAFB SLC1A3 APOD ZDHHC19 CD53 DDIT4L S100A9 MMP2 BMP3 NPNT NCF4 MELTF RNF150 AOC2 ADAMTSL2 RAP1GAP CD163 IL4R VGLL3 PTGDS SASH3 CARD16 SGCG ITGAX HSPA12B CDA FTCD SLFN5 CERKL PTX3 CDH2 SIGLEC1 LRRC15 JPH1 CILP2 TMEM273 C3AR1 GATM FHAD1 LEPR CDH15 SNORC VENTX LILRB4 BARX2 OPCML CXCL12 SNCAIP SAMHD1 MAOA ALOX5AP SERPINA1 CDH6 KCNJ5 DBNDD1 DNAJC12 PTAFR KLHL6 COMP PRF1 NPY1R
